Paper: PMC3805607
Source: Rummagene, which extracts columns of genes from supplementary tables. Genes are given as human symbols even where the study used another organism, and not in the table's order.

Column: pone.0077489.s002.docx-0-Gene_symbol
Caption: **Table S2**  Stat3 regulated genes in NZB/W, NZM2410, NZW/BXSB and in human LN renal biopsies.(DOCX)  Click here for additional data file
Genes (59): ANKRD1, ANXA1, ANXA2, ANXA3, AXL, BCL3, BIRC3, BIRC5, BST2, C3, CCL2, CCL5, CCR2, CCR5, CD44, CKS1B, CLDN4, CP, CSF2RA, CTSD, CTSS, CXCL10, CYBB, F2R, FCGR1A, FGG, FPR2, HCK, ICAM1, IRF1, IRF7, IRF9, KRT18, LCN2, LGALS3, LGALS3BP, LITAF, MMP14, NFKBIZ, OSMR, PLEK, PRKCB, PSMB8, PTPRC, PYCARD, RELB, RHOU, SDC1, SERPINA3, SERPINB6, SLC2A5, SLC34A2, SOCS3, TGFB1, TIMP1, TLR2, TNFAIP3, VCAM1, VIM
